Paper: PMC4672511
Gene lists read by software from the paper's tables and supplementary files (Rummagene). Names were converted to human gene symbols, whatever the organism studied; row order is not kept.

Column: 13104_2015_Article_1740.nxml--Gene
Caption: We also interrogated our data against a previously reported list of variants in **2**  Details of SNPs found in innate immune genes at 10× coverage using SSTE kit which have been associated with susceptibility to TB [4]TLR1rs5743618TLR8TLR9TIRAPNOD2rs2066844VDRrs731236 (TaqI)ILIBTNF
Genes (7): TLR8, TNF, TLR9, VDR, NOD2, TLR1, TIRAP

Column: 13104_2015_1740_MOESM1_ESM.xlsx-RevisionsSuppTable-Supplimentary_Table_1_112_SNP_INDELs_found_in_active_cases_only_in_both_SSTE_and_TSO_target_regions_coverage_10
Genes (71): PCNT, TRIB3, EFTUD2, PDE8B, ZFHX4, CSAG1, KANSL1, FGD4, WDR11, HMBS, ARSF, FIGLA, UNC13D, BAG6, FMO3, F5, PTGIR, PTPN13, HTR2A, SLC52A3, EXOC4, MYO9B, KIF6, JCAD, BCO1, MMAB, NTRK3, ARHGEF11, CD109, SLC4A4, TRDN, COL9A3, PABPC4L, ACVR1C, DYNC2H1, SSH1, PTGDR2, ALAD, ANO10, HNF1A, ST3GAL3, CNTN1, HSPG2, ABCA13, PLCE1, NFKBIA, TLR10, IMPG2, MMP3, RIPK4, WDFY4, SMARCAD1, DNAH5, TLR1, ACSF3, CYP4F12, CDK7, GHR, PRRC2A, P2RX7, TEP1, SLC35C1, SRGAP2, TLR8, CCHCR1, MEGF10, CARD14, SPTBN2, P2RX4, EFCAB5, GPANK1
